Source: Rummagene, which extracts columns of genes from supplementary tables. Genes are given as human symbols even where the study used another organism, and not in the table's order.

Genes (96): NPTXR VDAC3 DLST COG1 MAOB THRA TACC2 SDHAF4 SLC27A1 DGLUCY ACAA1 TBX5 GPI ZNF174 SLC25A11 PEBP1 CRAT DCUN1D2 QDPR NDRG3 PCYOX1 UBE2O KLHDC2 CBX7 JMJD7 PRKAG1 NLRX1 PLPP7 HACL2 LDB1 LRRC20 SLC2A11 CMBL TSTD2 SUOX KLHDC3 FBXO40 RAB3A CLUH SIRT3 GALT NFE2L1 SCAPER AMIGO1 PRUNE1 PRKAR1B TXN2 C3orf18 PROB1 GSTK1 NICN1 NUDT3 GPANK1 PRDX2 HMGN3 NMNAT3 PPP1R12B IL11RA WFS1 ZBTB4 CYB5A ABHD10 TUB GSTM4 SLC29A1 ACAD10 ARHGEF37 HADH B4GAT1 KLHL7 NFYC BIVM FAM219B NOL3 SUN1 GRHPR OSGEPL1 MRPL16 COL4A6 AKAP1 SIRT5 ACADS THEM6 KLHL22 ANAPC16 ACAD8 FAM50B CLASP2 CAPS2 FYCO1 TDRD3 PDK2 RAB12 COQ6 ALDH5A1 PDZRN3
Column: 41467_2025_56402_MOESM3_ESM.xlsx-SD4-Supplementary_Data_4_Top_100_genes_correlated_with_SLC29A1_SLC29A2

Genes (96): C6orf47 ZNF622 POLDIP2 SRL CLEC16A MTFR1 ITPK1 HSPB7 KCNJ11 CYB5R1 IP6K3 REEP1 TUBB4B KLHL3 HSD17B10 SLC7A6 MCRS1 SCAMP3 TMEM201 PHB1 ATG9A AGFG2 ARHGAP10 PARS2 DES PORCN CSDC2 SLCO3A1 MAPKAP1 RAD51C SMARCD3 ENTPD6 DNAJC11 ERBB2 ELAC2 CCNQ PSMD8 STOML2 HIP1R TIMM17A TMEM186 EPS15L1 CIAPIN1 STOML1 EBP SMPD1 NUDT16 GBF1 LRP4 KYAT1 AXIN2 MTCH2 APBB1 LRRFIP2 POP7 SLC41A3 MRPL2 EEF1A2 SNRPC C19orf47 ACTR1A BTRC NCAM1 GYS1 SYPL2 SLC29A2 MRM2 RPUSD3 EZR TMEM205 MPV17L2 ITGA7 PRADC1 MRPS28 MRPS23 EVI5L RBPMS2 HSF2 CLTB MRPS17 DMPK PGP GMPR MED9 LSM14B HMBS DAG1 TUBG1 CNPPD1 FXR2 NSDHL TMEM185A MUL1 MAP7D1 ZBTB7B CCDC92
Column: 41467_2025_56402_MOESM3_ESM.xlsx-SD4-Unnamed_4

Genes (9): SLC29A2 NAMPT CD38 TP53 MAP1LC3B SIRT1 TFAM SLC29A1 CDKN2A
Column: 41467_2025_56402_MOESM3_ESM.xlsx-SD7-Supplementary_Data_7_Antibody_information

Genes (8): BST1 CD38 NMNAT3 NAMPT SIRT3 PARP1 SIRT1 NMNAT1
Column: 41467_2025_56402_MOESM6_ESM.xlsx-Figure_2j-Unnamed_2; 41467_2025_56402_MOESM6_ESM.xlsx-Figure_2k-Unnamed_2

Genes (5): CD38 SIRT1 SLC29A2 NAMPT SLC29A1
Column: 41467_2025_56402_MOESM6_ESM.xlsx-Figure_2o-Unnamed_2

Paper: PMC11782521
